Paper: PMC10291195
Source: Rummagene, which extracts columns of genes from supplementary tables. Genes are given as human symbols even where the study used another organism, and not in the table's order.

Column: fonc-13-1183318.pdf-1-Gene_symbol
Genes (6): GATA1, RUNX1, PAX5, GATA2, CEBPA, STAT3

Column: fonc-13-1183318.pdf-3-TF_gene_symbol
Genes (6): PAX5, YES1, GATA2, STAT3, RUNX1, GATA1

Column: fonc-13-1183318.pdf-4-Unnamed_1
Genes (5): IKZF1, FLI1, IKZF3, GATA3, IKZF5

Column: fonc-13-1183318.pdf-5-Gene_symbol
Genes (10): LYL1, LMO2, IKZF4, ETS1, IKZF2, ETS2, FEV, MEIS1, ELF1, GFI1B

Column: fonc-13-1183318.pdf-6-Unnamed_0; fonc-13-1183318.pdf-7-Unnamed_0
Genes (7): FOS, FOXC2, HOXA9, TCF12, KLF1, GFI1, FOSB
